Paper: PMC7587653
Source: Rummagene, which extracts columns of genes from supplementary tables. Genes are given as human symbols even where the study used another organism, and not in the table's order.

Column: main.nxml--Genes
Caption: transcripts were enriched and represented as AGO2, ASB9, CECR2, and FGF13, as shown in **Table 1**  The enriched sperm-related genes differentially expressed in the UVJ tissues of white Leghorn hens after insemination (day 9 vs. day 3 after AI)AGO2ASB9CECR2FGF13LIPGGFRA1HCKNRG1PIP5K1BSMYD3MBOAT1CFTRCLIC5DNAJB1ERBB4LGALS3PDE1AHES5MLPHHIP1SFRP1SLC22A18SLC26A8FKBP6GDF9HDAC4KRT19RPL28CX3CL1EBPGPX3NDRG1PDGFRBSFMBT1
Genes (34): AGO2, ASB9, CECR2, CFTR, CLIC5, CX3CL1, DNAJB1, EBP, ERBB4, FGF13, FKBP6, GDF9, GFRA1, GPX3, HCK, HDAC4, HES5, HIP1, KRT19, LGALS3, LIPG, MBOAT1, MLPH, NDRG1, NRG1, PDE1A, PDGFRB, PIP5K1B, RPL28, SFMBT1, SFRP1, SLC26A8, SLC67A1, SMYD3

Column: mmc2.xlsx-different_genes-gene_name
Caption: Table S2Differentially expressed genes enriched in chicken uterovaginal junction tissues at two time points (day 9 vs. day 3) after artificial insemination
Genes (250): ABCC4, ACER1, AFAP1L2, AGBL4, AGO2, AKR1D1, ALS2CL, ANKRD34C, ANPEP, ANTXR1, AP1S2, AREG, ARFGAP3, ARHGEF4, ASB9, ASCL1, ASPN, ASTN2, ATF7IP, ATP2C2, ATRNL1, B3GALT5, B3GNT7, BCAS1, BHLHE22, BMF, C22orf39, CACNA1G, CADM3, CAMKK1, CARMIL3, CASZ1, CCDC13, CCN2, CCNG2, CCNJ, CCNO, CDCP1, CECR2, CELSR1, CEMIP, CENPP, CEP78, CFTR, CIT, CLIC5, COL21A1, COMP, CPAMD8, CPQ, CSGALNACT1, CTSH, CX3CL1, CYFIP2, DNAJB1, DPYSL3, DUSP26, EBP, ECHDC3, EEPD1, EMB, ENDOV, ERBB4, ERN1, FAM124B, FAM221A, FAT4, FGF13, FKBP5, FKBP6, FN1, FOXG1, FOXO6, FRMD4A, GABRP, GALNT18, GDF9, GDPD2, GFRA1, GLCE, GMNN, GNB4, GPX3, GRM4, GTF2IRD1, GYG2, H6PD, HCK, HDAC4, HES5, HIF3A, HIP1, HOPX, HTR7, HUNK, IL13RA2, IL17RD, IMPG2, ITGB6, ITK, JPT2, KBTBD11, KCTD17, KCTD19, KIAA0513, KLHL25, KRT19, LGALS3, LGR5, LIMA1, LIPG, LRATD2, LRIG1, LRRC31, LRRC75A, MAN1C1, MAPK15, MBOAT1, MBOAT2, MCC, MEAK7, MELTF, METTL8, MGP, MICALL2, MLPH, MMP13, MYBBP1A, MYO7A, NDRG1, NEDD9, NEK5, NFIL3, NIPAL4, NMRAL1, NOS1, NPR3, NRG1, NRSN1, ODF2L, OSR1, OTOG, OTOR, OTUD1, P2RY6, PACS1, PCDH19, PCOLCE, PDE1A, PDE1C, PDGFRB, PGCKA1, PHLDA2, PHYKPL, PIGZ, PIP5K1B, PLA2R1, PLCH2, PLEKHB1, PLEKHD1, PLEKHG4, PLLP, PLXND1, PMP22, PNPLA4, POSTN, PPP1R1B, PPP1R36, PROS1, PRRX1, PSAT1, PTPRT, RAB19, RAMP3, RASD2, RASL11A, RASSF1, RD3, RERG, REX1BD, RGS2, RPL28, RSPO3, RTN1, SAT1, SCD, SDC1, SDC3, SDR42E1, SEPSECS, SFMBT1, SFRP1, SH2B2, SLC16A3, SLC16A5, SLC25A37, SLC26A8, SLC27A6, SLC2A4RG, SLC35F3, SLC39A11, SLC43A2, SLC67A1, SLC6A14, SLC7A5, SLC8A1, SLC9A2, SMIM33, SMYD3, SNTA1, SOSTDC1, SPECC1, SPINK7, SPON2, SSTR1, ST3GAL1, STAC, STC2, SUPT7L, SYTL5, TBX15, TBXAS1, TEAD1, TESC, TGFBR3, THBS4, TMEM41A, TMEM86A, TMTC1, TNNI1, TOP2A, TPX2, TRABD2B, TSPAN19, TSPAN4, TTC28, TULP1, UBASH3B, UBTD1, UCP3, UPP1, UTS2R, VEPH1, VSTM5, VTN, VWA1, WDR86, XDH, ZFHX4, ZNF423
